Paper: PMC12863520
Gene lists read by software from the paper's tables and supplementary files (Rummagene). Names were converted to human gene symbols, whatever the organism studied; row order is not kept.

Column: pone.0341122.s001.xlsx-Supplementary_table_1-Supplementary_Table1_Differentially_expressed_genes
Genes (427): IL13RA2, SLCO2A1, SLCO2B1, MANSC1, OAS1, CD180, MAOB, NAP1L2, METTL24, SERPINF1, ST14, SBSPON, IL2RG, HEY2, SEMA3D, C1QB, FPR3, SCIMP, APBB1IP, TASL, CEMIP, REEP1, CD80, GPR65, CLEC5A, SLAMF6, NPL, MRAP2, CASQ2, JCHAIN, PCDH20, ADA2, PLD5, CD163L1, SHROOM3, C8orf34, IGSF9B, CCL19, TTYH3, IRF8, CARTPT, UCP2, ITGAX, DPP4, CCR1, MME, TAFA2, MMRN1, ST8SIA4, ATRNL1, EPSTI1, MMP7, KANK1, NEO1, TYROBP, FAM20A, ZNF385A, PLN, DOCK8, HMOX1, CYTH4, TFEC, MRC1, IFI30, ZNF385D, DUSP26, PLCE1, HAVCR2, PRKCB, AQP9, FIBIN, BAG2, CD48, TCN2, HPSE2, SORBS1, CATSPERB, PGM5, PRKG1, TTLL7, RERG, DNAJC5B, LAPTM5, CPVL, SGCE, NALCN, SLC16A6, FLNC, NCKAP1L, FILIP1, DMD, TFPI2, PARM1, IL10RA, B3GNT5, TBXAS1, PROM1, CYBB, TC2N, PLEKHH2, IQGAP2, COXFA4L3, ARAP2, NPR3, MMP9, ANPEP, PIK3AP1, F13A1, PRKAA2, SLC22A3, GRIA2, LGI1, BCAT1, PCDH11Y, SULT1C2, FERMT3, GIMAP2, SCGB3A2, ALOX5, SYNPO2, TM4SF18, SYDE2, NPNT, CPED1, CHI3L1, CAPG, LY86, LYVE1, ITGAM, FHL5, CD53, PLXNC1, C7, HCST, RNASE1, ENAH, CHIT1, FABP4, MMP8, DDX60L, LAIR1, LONRF2, SPARCL1, ACP5, RGCC, SFRP1, PCDH7, MS4A4A, VAV3, ITGB2, KCNAB1, CD4, CFI, PIM2, PGR, CYP1B1, PPP1R9A, CDH19, NLGN1, PPP1R3C, MYO1F, NLRC4, SCRG1, NEGR1, CXCL8, LOC102723407, NABP1, VWF, PTPRC, SHC4, IGK, THRB, SUSD5, C5AR1, SDS, PDE8B, STAB1, MYOCD, NEXN, SLC16A10, SLC37A2, KMO, C1QA, KCNA5, NCEH1, CMIP, ITGAL, ACSL5, SGCD, MYH10, SYK, SMTN, SH3BGR, HSPA4L, MYOZ2, CXCL10, CD300A, BAMBI, PRUNE2, NPR1, TREM1, SLC28A3, CD38, ZNF711, C1QTNF7, NT5DC3, KLHL6, CD69, PDZRN3, ANKS1B, SLC11A1, SLC15A3, SLC2A3, IFI44, CA2, DOCK2, PTPN22, SLC2A5, CD14, STK10, GMFG, GPC3, VAMP8, ATP6V0D2, UNC13C, NR1H3, LMOD1, TIMD4, SKAP2, MYEF2, MMP1, GRIA1, PLA2G7, CRISPLD1, LYN, TNFRSF21, MX2, MAPK13, SGK1, FGR, RPS6KA6, CD84, HSPB7, ARHGAP25, DUSP19, PGD, EPB41L3, CNTN1, GREM1, MTSS1, EVI2B, SLAMF7, S100A8, HLF, IBSP, RAB23, ADGRL3, RGS1, C2, RALGPS2, TMEM176A, CD300LB, ANO5, LIPA, IL1B, PTPN6, CTSC, CD52, MARCHF1, LCP1, STAC, DHRS9, ANO1, MTUS2, PLTP, ADAMDEC1, KCNAB2, FBP1, CPNE4, MARK1, CD36, TRPC1, ID4, TMEM47, ADAMTSL3, MPEG1, SCUBE3, CTSS, NAP1L3, BCL2A1, ST6GAL2, NCF2, RAC2, EMCN, TDO2, VIPR2, IL31RA, AOAH, CYTIP, GBP5, MEIS1, LYZ, ICAM1, ADAP2, PFN2, ITLN1, MMP16, GPR183, TSPAN2, LILRB3, PRDM1, VSIG4, MAP2, ANGPTL1, PLAUR, DCSTAMP, FCGR2B, ACTN2, CTSH, IL1RN, LILRB4, PLCB4, MARCO, MMP12, HK2, SEL1L3, SLAMF8, RBM47, HSPB8, FCER1G, FOLR2, GRN, HCK, PLBD1, CD163, BMPR1A, SYNC, GULP1, S100A9, MMP19, CR1, NPY1R, ARHGAP30, ADCY5, ACADL, MPPED2, FILIP1L, CD68, MCTP1, THEMIS2, CNTN3, CNN1, DMXL2, CAB39L, CCL8, AKAP6, LGALS9C, ASPN, LPL, IL7R, FRK, NOX4, FPR1, PLEK, GPLD1, MS4A6E, VNN1, C1QC, MREG, MPP7, ACTC1, CD86, BTK, DEPTOR, CSF1R, PDZRN4, PAK3, TSPAN8, IFI44L, SLC2A12, IL18, OSBPL3, DAPP1, GIMAP4, CTSL, C1orf162, OAS3, FREM1, GRK3, KYNU, JAML, CPA3, ITGB7, SNX10, SLA, LRRN1, HACD1, RAVER2, SELE, PCDHB4, MCAM, TNFSF10, PLIN2, MYOM1, HK3, CFL2, TPH1, LDOC1, RASGRP3, BIN2, OAS2, TCEAL2, GEM, NRK, ADGRF5, GPRIN3, LCP2, PARP15, ATP1A2, ADGRL4, CNTN4, RYR2, ARHGEF26, LRCH2, STEAP4, CAP2, SAMSN1

Column: pone.0341122.s004.xlsx-Supplementary_table_4-Unnamed_1
Genes (50): GOT2, IDO1, CYP1A1, SLC3A2, OGDH, HADHA, ECHS1, TPH1, AFMID, AADAT, CYP1A2, KYAT3, DDC, HADH, ALDH9A1, ASMT, WARS2, ACAT1, IL4I1, ALDH1B1, TDO2, MAOA, EHHADH, ALDH8A1, AOX1, OGDHL, KYAT1, HAAO, CYP1B1, MAOB, SLC36A4, KYNU, AHR, TPH2, ALDH2, KMO, STAT1, DLD, GCDH, ALDH3A2, CAT, INMT, ACMSD, WARS1, AANAT, IDO2, ALDH7A1, SLC7A5, AOC1, ACAT2
